Paper: PMC4285911
Source: Rummagene, which extracts columns of genes from supplementary tables. Genes are given as human symbols even where the study used another organism, and not in the table's order.

Column: fncel-08-00446.nxml--Gene
Caption: state and include genes involved in DNA methylation, histone modification and chromatin remodeling (Table **1**)  Epigenetic factors associated with hearing loss in humansDNA methyltransferaseDNMT1Histone methyltransferaseNSD1EZH2EHMT1KMT2DHistone acetyltransferaseKAT6BChromatin remodelerCHD7
Genes (7): CHD7, DNMT1, EHMT1, EZH2, KAT6B, KMT2D, NSD1
